Source: Rummagene, which extracts columns of genes from supplementary tables. Genes are given as human symbols even where the study used another organism, and not in the table's order.

Genes (38): ACVR1, APC, ARHGEF2, ATP2B4, AVEN, BAD, BRCA1, CDH1, CDK10, CDKN1A, CXCR4, DUSP7, ESR1, ESR2, FOXK1, FTH1, GDF15, GSTP1, HIC1, IL2, LEP, MGMT, NAT1, PGR, PLAU, PSAT1, PTEN, RAB6C, RASAL1, RASSF1, RFC1, SDK2, SULF2, TFF1, TGM2, TP73, TUBA1A, UTRN
Column: bctt-6-001.nxml--Gene
Caption: gene transcription.78 Both hypermethylation and hypomethylation occur in drug-resistant breast cancer, as seen in **Table 2**  Genes with altered methylation status in drug-resistant breast cancerABCB1 (MDR1) Upstream promoterABCB1 (MDR1) Alternative Downstream promoterACVR1APCTUBA1AAVENBADBRCA1CDH1CDK10CXCR4ESR1ESR2FTH1FOXK1GSTP1HIC1IL2LEPMGMTNAT1CDKN1ATP73PLAUPGRTFF1ATP2B4DUSP7GDF15PSAT1PTENRAB6CRASAL1ARHGEF2RASSF1RFC1SDK2SULF2TGM2UTRN

Paper: PMC3929252
